Paper: PMC6261980
Source: Rummagene, which extracts columns of genes from supplementary tables. Genes are given as human symbols even where the study used another organism, and not in the table's order.

Column: Table_1.XLSX-20180211_Supplimentary_table1-Unnamed_2
Caption: The ChIP-Seq peaks of 243 TFs (Supplementary Table **S1**)  Click here for additional data file
Genes (893): EBF2, TCF15, TFE3, LYL1, HINFP, ZNF274, E2F5, HOXD8, HES1, TCF21, STAT2, LHX3, RFX3, DLX5, JUND, ZNF658, SPZ1, EGR2, ATF7, TLX1, AHRR, NR1D2, VTN, NFKB2, ZNF354C, SOX8, ETV3, NEUROD2, FOXI1, TCF23, SP4, TCF4, FEV, NKX6-3, GLI3, NPAS3, SREBF1, FOXA2, ELF3, HOXD11, HOXC9, BHLHE41, MYF6, MECOM, FOXA1, ZNF467, GFI1B, HLX, BRF1, POU4F2, FOXN4, E2F7, HIVEP2, SOX18, OSR1, PRDM12, ZBTB42, OLIG1, BHLHE23, HIVEP1, HSFY2, PKNOX1, NR1H3, PITX2, SIX3, GLIS2, NKX2-5, DRGX, NAIF1, ARID5B, HOXB1, IRX1, ARX, MESP2, POLR3A, NFKB1, NKX2-2, EBF1, DUX1, ZNF740, IRF7, DUX4, SREBF2, ETS2, XBP1, HOXC13, AIRE, POU3F4, ZNF148, TGIF1, SNAI3, EBF3, OSR2, ESRRA, OLIG3, FOXJ1, FOXO4, FOXB2, ZNF219, HOXD10, IRF4, MYOD1, KLF8, NFIB, ZNF589, PRDM4, MITF, MYBL2, MZF1, ESR2, RUNX3, GRHL1, CNOT3, NR4A3, FOXD4L3, SPIC, SMAD4, MXI1, TCF3, HOXA3, FOXN3, REL, SIM1, NOBOX, NR2E1, NR1I2, RORA, FOXG1, TFCP2L1, ZFHX2, HIF1A, RFX7, EN1, POU3F2, E2F8, GATA4, RAD21, SOX10, VDR, HDX, ZNF333, ZNF263, NR2C1, MAFF, ATF2, ZNF182, ZBTB16, NR0B1, SCRT1, TFDP1, NFIC, HOXC12, ZBTB12, ARID3C, PHOX2B, TGIF2LX, NFYA, KLF7, NEUROG2, RORB, HMBOX1, GATA1, IRF6, PAX5, CEBPE, CCDC169-SOHLH2, ZNF32, NR1H4, MAF, HES7, ZNF713, PKNOX2, ZNF76, SMC3, NKX2-8, ATF6B, SP3, HEYL, CREB3L1, TBX4, FOXP3, ZBTB4, LCOR, ZBTB14, FOXO3, CXXC1, FOXL1, KLF2, ZNF316, SMAD5, CDX2, ELK3, OTP, POU3F1, ZNF705B, LHX9, ZNF423, ALX1, EBF4, FOXI2, ZKSCAN3, DMRTC2, SHOX2, USF2, CEBPG, TP53, PAX2, GSX2, LBX1, FOXP1, CIC, KLF4, GATA3, SMAD3, TFDP3, ARNT2, DEAF1, SATB1, ZNF75D, RXRB, HOXD4, FERD3L, ZNF883, PRRX1, ATF1, HBP1, STAT1, ZIC2, TEAD3, BMAL1, HLF, ZBTB7A, TFEB, ISL2, HESX1, BACH2, SMAD1, YBX1, KLF10, FOXC1, PAX1, FOXD3, ETV4, RARB, TGIF2LY, ZFX, TBPL2, PITX3, NFYC, NFATC1, ZBTB33, ZNF683, TBX18, JDP2, ESR1, ARID3B, BCL3, NR1I3, KMT2A, CTNNB1, ZBTB6, DMRTA2, SRY, TFAP2D, ZSCAN26, NFE2, FOSL1, MTERF1, HOXB6, AHR, ETV7, PBX2, SALL2, SNAI1, NFIL3, ARID2, DMRTA1, PDX1, LMX1A, ZNF718, DLX6, IRX4, OVOL1, BARX2, RFX2, PRDM16, EVX2, GSC, DBX2, E2F6, NOTO, GTF2I, ATOH7, ZIC5, NKX1-1, ZNF628, CDX1, ZNF595, ETV1, SP1, YY1, HES4, ALX4, FLI1, SIX1, YBX2, KLF3, ATF4, SCRT2, RBPJ, MEF2C, NKX6-1, HOXD9, ZBED1, HAND2, NR2F6, SOX14, ZIC1, CREB3, OTX2, HOXA2, PPARG, HMX2, IRX6, YY2, NFAT5, ELF4, FOXP2, MYF5, HNF4A, SPDEF, BARHL2, ZNF705A, POU5F1B, MEF2D, SMAD7, SOX30, ELK4, ISL1, EP300, GATA5, IRF9, FOXF1, TOPORS, PURA, HMX3, ERG, HOXB13, NFIA, PAX9, HOXD3, SP8, EN2, ASCL2, SMAD9, PBX1, HOXA4, GMEB1, OVOL2, BCLAF1, GCM1, RFX4, SIN3A, ZNF541, FOXR2, TBX3, CREM, LHX1, TBX20, LHX2, HMGN3, MAZ, MYOG, KLF12, VENTX, SOX7, FOXD4, ZNF202, FOXO6, NKX2-6, ZNF581, CREB5, HOXD12, THRB, NEUROG1, BARX1, NR6A1, ZNF691, BHLHA15, FOXF2, NFIX, PRRX2, NR4A2, ZSCAN4, SOX21, SALL4, ZIC3, YBX3, CBFB, GLI2, CTCFL, BBX, POU5F1, TLX2, SIX4, NKX2-1, FOXP4, FOXN2, BATF, GZF1, NR2C2, KLF6, MNT, GTF3A, MYPOP, CTCF, CREB3L3, FOSB, ZNF236, DMRT1, RUNX2, BCL6B, NEUROD6, TFDP2, NFE2L1, HOXA5, TRIM28, MYC, ZKSCAN4, ZBTB11, TCF12, POU2AF1, PBX4, NKX3-2, SOX12, AR, HLTF, NHLH2, SALL3, HOXC8, MGA, MBD2, ELK1, NFATC3, HOXB7, ONECUT1, PPARD, TBXT, FOXH1, SOX5, MAX, HIVEP3, LMX1B, E2F3, BSX, SHOX, PBX3, MEOX1, TLX3, PHOX2A, LBX2, MESP1, LHX8, TBX22, NRF1, MAFB, TRERF1, DMRT3, ZNF521, PPARA, FOXJ3, CPEB1, ESRRB, SOX9, SCX, GATA6, HOXB9, GTF2B, SIX2, ZBTB7C, NR3C1, MLXIPL, ZBTB18, ZKSCAN1, ONECUT2, MEIS1, SOX3, ASCL1, SMAD6, SPIB, SOX15, ID3, MYRF, ARID3A, CDC5L, MEOX2, FOXC2, DLX1, GLIS1, ETV6, TBX15, ZNF615, PLAGL1, SP5, FOXD4L5, ESX1, BCL6, IRF8, BACH1, ID2, LHX6, IRX5, SPI1, ZNF679, HNF4G, BCL11A, POU2F1, NKX1-2, LHX5, TAF1, SRF, FUBP1, MLX, NFATC2, NKX2-3, EMX2, IKZF1, POU1F1, E2F4, GFI1, POU4F1, MLXIP, WT1, MYCL, NANOGP8, NR2E3, HOXD1, RFX1, ATOH1, RHOXF1, HDAC2, HOXA13, ALX3, ID4, NFE2L3, CENPB, TBX1, HOXC5, NANOG, KLF16, NR3C2, POU6F1, FOS, PAX8, FOXN1, ZNF410, SIM2, SIX5, EGR4, ZNF705D, HOXB5, ZEB1, ERF, TEAD2, MEIS3, TCF7L2, DUX3, MEF2A, E4F1, PAX6, HEY1, SOX13, SMARCC1, EOMES, PATZ1, TGIF2, GSX1, FOXR1, HAND1, PAX3, DPRX, HMGA1, TFAP2A, HSF2, NR2F2, ZBTB3, KDM2B, JUN, NR1D1, ETV2, TEAD1, MAFK, HOMEZ, PROX1, CEBPA, GABPA, SIX6, ZBTB49, ZNF35, GCM2, HOXA1, E2F2, FEZF2, PARP1, HMGA2, RARG, SOX17, FOXM1, OTX1, PROP1, TFEC, IRX3, HOXC11, NHLH1, ZNF281, STAT4, ID1, RAX2, HSF1, TEF, NR4A1, THAP12, RFX8, NR5A2, DLX4, HOXA6, CRX, ARNT, GMEB2, GTF2IRD1, NFYB, ZIC4, INSM1, CREB3L2, IKZF3, IRF2, DMBX1, POU2F3, FOXD1, KLF13, RORC, PAX4, UBP1, RAX, FOXQ1, ZBTB47, ELF2, TCFL5, TBX10, BATF3, MSX1, GATA2, SOX6, BMAL2, HMG20B, DDIT3, PITX1, MTF1, SP2, ZNF75A, NR5A1, EMX1, STAT6, LTF, ZNF664, HNF1B, STAT5A, ONECUT3, E2F1, TCF7, RXRG, NPAS2, BHLHE22, BARHL1, FOXB1, STAT5B, CEBPB, IRX2, THAP1, VAX2, MAFG, CCNT2, TAL2, IRF5, DUXA, RFX5, TBX19, ZNF90, STAT3, HIC2, GLIS3, MAFA, GBX1, HDAC1, FOXK1, VAX1, THRA, NKX2-4, MSC, KLF11, GABPB1, ELF5, FOXO1, SMAD2, KLF9, ZNF425, TP63, MYBL1, TFAP4, HOXD13, KLF14, ENO1, HOXC6, MSX2, TCF7L1, HSF4, TFCP2, FOXA3, NRL, CLOCK, SOHLH2, ZNF384, NEUROD1, CREB1, KLF1, DLX2, MIXL1, ZNF232, PGR, ETS1, SOX4, VSX2, RELB, TBP, ARID5A, SOX2, MNX1, BHLHE40, UNCX, DMRT2, ATOH8, ZFHX3, NR1H2, TERF2, CREB3L4, HOXB8, DBP, GBX2, ZBTB7B, HSFY1, ZHX1, FOXL2, SIRT6, NEUROD4, OLIG2, RELA, HOXA9, POU3F3, BRCA1, MEIS2, MEF2B, FOXE3, FOXD2, LEF1, HEY2, FOXJ2, ING4, SATB2, EHF, TBX21, LMO2, PRDM15, EGR1, DNMT1, NR2F1, ZNF143, PLAGL2, FOXD4L6, MECP2, CUX2, MYCN, RARA, TWIST2, NFE2L2, ZNF761, GTF3C2, FEZF1, RFX6, USF1, RUNX1, ZSCAN16, CUX1, CEBPZ, FOXS1, HES5, FOXK2, NPAS1, TBR1, IKZF5, POU6F2, NFATC4, GSC2, ATF5, IRF1, SP6, VSX1, JUNB, FOXD4L4, EGR3, CEBPD, CDX4, ZNF652, PRDM1, NEUROG3, ZNF350, ZNF784, ZFY, PLAG1, SALL1, SNAI2, POU2F2, KLF15, POU4F3, HHEX, SETDB1, ZNF524, ZNF735, ZNF217, FOXD4L1, CHD2, HIC1, BPTF, ETV5, ISX, HMX1, ATF6, HES2, TFAP2B, ZFP1, RXRA, KLF5, PAX7, LIN54, IKZF4, IKZF2, TWIST1, SOX11, NPAS4, TFAP2E, ZSCAN10, TBX2, REST, SMARCC2, FOXE1, SP9, TET1, NKX6-2, SP7, TEAD4, LHX4, HOXA7, FOSL2, TAL1, ELF1, ZNF697, HOXB2, ZBTB1, TP73, ZNF282, ZNF705G, GLI1, SOX1, HOXA11, AP5Z1, ESRRG, HNF1A, HOXB3, ATF3, RREB1, MYB, NKX3-1, FIGLA, EVX1, HOXC10, DLX3, TBX5, PTF1A, TFAP2C, EPAS1, IRF3, ZFP42, BCL11B, HOXB4
